Paper: PMC13634556
Gene lists read by software from the paper's tables and supplementary files (Rummagene). Names were converted to human gene symbols, whatever the organism studied; row order is not kept.

Column: mmc2.xlsx-Table_S5-Table_S5_Known_TFs_of_SOD2_SQSTM1_and_CCND1
Genes (13): TEAD4 NFYA CEBPB CREM FOXO3 ELK4 SAMD9L GATA2 SOD2 ZNF281 FOXC1 NKX3-1 TFAP2C

Column: mmc2.xlsx-Table_S5-Unnamed_1
Genes (33): E2F1 NR5A1 MZF1 CEBPB RORB YY1 SP1 PCBP1 NR2F1 SREBF2 NR5A2 NR3C1 TFAP2C SRF E2F6 USF2 TFAP2A JUN GATA2 NFE2 LEF1 KLF4 LTF MIB2 SQSTM1 TEAD2 SP3 FOS KLF5 ZNF281 NFKB1 KLF11 WT1

Column: mmc2.xlsx-Table_S5-Unnamed_2
Genes (19): EGR1 E2F1 NFKB1 KLF4 E2F6 POU2F1 TCF4 SP4 TFAP2A ETS1 CCND1 USF1 NFE2 STAT5B FOXO3 NFIC KLF11 MTF1 HOXA5

Column: mmc2.xlsx-Table_S6-Table_S6_Correlative_genes_from_three_genes_SOD2_SQSTM1_and_CCND1
Genes (100): PSMB1 EIF4G2 IL32 KDELR2 RAN ACTB COX7A2 FTL UGDH RPS28 COX6A1 DUSP23 IFITM2 HSP90B1 UQCRQ CISD1 ENO1 CUTA HSP90AB1 AKR1C1 NDUFB9 KRTCAP2 NDUFB8 RPS15 HLA-C COX7B POMP CBR1 COX6B1 TAGLN2 MORF4L1 BSG ATP5F1C DNPH1 OAZ1 HLA-A LMNA CD151 NDUFC2 ANXA2 HINT1 UQCR10 SERF2 CTSB GPX4 MGST1 UQCR11 TMEM14B CALM2 RPS26 LAPTM4A BST2 CCL20 EIF1 SELENOM ICAM1 CD63 TMBIM6 ATP6V0B CHCHD2 RPS27 BACE2 NAMPT MIF SERPINA1 RBP4 SSR4 SPCS1 AKR1C3 VKORC1 AKR1B1 CEBPB RPL37A RABAC1 BCAP31 TMED9 PRDX1 SQSTM1 TXN B2M CFL1 ARPC5 SOD2 VDAC1 SUB1 NDUFA1 PSAP TMEM123 NDUFB4 COX6C UBD TPI1 IGFBP1 SOD1 CEBPA RPL36A IFITM3 LGALS1 FTH1 PRDX2

Column: mmc2.xlsx-Table_S6-Unnamed_3
Genes (99): SERPINF1 MRPS21 ATP5MC3 NME1 BSG CTSA NDUFA1 RPS29 CIAO2A ATP5IF1 SRP14 HINT1 COPE PRDX2 APOA2 PPIB CFL1 CUTA OAZ1 CYC1 CHCHD10 RPL38 FTL PPIA PSAP ATP5PO MDK TRMT112 ATP5F1E ATP5ME GPX1 CDK4 ROMO1 ATP5MC1 MRPL27 ATP5MG ALDOA POMP SLIRP CTSD SERF2 ATP5F1A NUPR1 ELOB COX7A2 ATOX1 UQCR11 RPL36 ATP5MC2 COX6C NDUFA13 ATP5MJ NOP10 MICOS13 UGDH MDH1 RACK1 TPI1 TXN ENO1 COX6B1 APOE PFN1 TMEM176B COX8A ATP5PD ATP5F1D ATP5MK PRDX5 NDUFB9 LGALS1 GAPDH PRDX1 P4HB MICOS10 RPS26 UBL5 SDHC CD63 AKR1C3 ATP5PF SQSTM1 SOD2 COX6A1 TMED2 DDT GPX4 UQCRQ NDUFB2 ATP5MF TMEM258 TMA7 ANAPC11 NDUFA3 RPS28 FTH1 ATP5F1B VCX2 POLR2L

Column: mmc2.xlsx-Table_S6-Unnamed_6
Genes (100): VAMP8 RPL23 ALKAL2 CAMK2N1 ACTG1 MCL1 CCND1 SOD3 SFRP5 HSPA8 RPS3A CCNI SH3YL1 EGR1 TOMM7 RPL7 RHOB TPT1 EEF1A1 LDHB RPS20 SORBS2 GSTP1 KRT8 RPS9 RPL7A SF1 TPM1 RPS23 PTMA FGGY RPL14 CLDN10 FOSB B2M PKHD1 HSPA1B TM4SF4 RPS6 VIM CST3 CIRBP FOS RPS27A NCOA7 RPL31 HSP90AA1 NOP53 CXADR N4BP2L2 RPL5 RPL10A SERPING1 TSPO ANXA13 KLF6 HSP90AB1 ZFP36 AQP1 BCL2L1 RPL9 S100A6 PNRC1 UBB DUSP1 ANXA4 JUN CD59 MAGI1 ALCAM ZFP36L2 RPL13 ITM2B ANXA3 RPL22 DEFB1 SRSF3 NHERF2 WWTR1 KRT7 DNAJB1 RPL21 HNRNPA1 BTG1 TPM4 MT-CYB PDLIM1 DCDC2 RPL15 DSTN RPL3 KRT19 RPL24 BEX3 ZBTB20 RPL35A FAM133B SRSF5 ATF3 HSPA1A
